Gene lists read by software from the paper's tables and supplementary files (Rummagene). Names were converted to human gene symbols, whatever the organism studied; row order is not kept.

Genes (15): GREB1, ZBTB6, OLIG2, ABCB1, NKAIN3, IFNA16, RC3H2, RABGAP1, STRBP, ABCB5, IFNA17, CD46, ZBTB26, IFNA10, IFNA7
Column: tp201536a.nxml--Gene_name
Caption: analysis meeting a P-value threshold of less than 1 × 10−4 are listed in **Table 2**  Top genes associated with adult antisocial behaviorABCB1CD46ABCB5IFNA7MIR600MIR600HGSTRBPGREB1RC3H2ZBTB6IFNA17RABGAP1NKAIN3OLIG2ZBTB26IFNA16IFNA10

Paper: PMC4462601
